Source: Rummagene, which extracts columns of genes from supplementary tables. Genes are given as human symbols even where the study used another organism, and not in the table's order.

Genes (26): FAM78A CLIC1 APOBEC3C BATF PLSCR1 ARHGDIB HPS3 TYROBP S100A10 CD300C CAPZA1 GMFG GNG5 C3 TREM1 PLEKHA4 SPN MFNG LRRC25 CAPG RAB38 PLAUR PTGER4 TNFRSF12A ACTB RELB
Column: Table_3.DOCX-0-HRG
Caption: Moreover, the coefficients and univariate Cox analysis results were displayed in Figures 5D,E and **Supplementary Table 3**  Click here for additional data file

Genes (13): SLAMF1 CD163 TLR1 CCR2 CD209 CXCR2 HLA-DPB1 VEGFA CLEC10A CD86 CD200R1 MRC1 MSR1
Column: fcell-09-760800.nxml--Unnamed_3
Caption: each marker to reflect the correlations between HMOX1 mRNA expression and subclassified M2 macrophages (**Table 2**)  The correlations between HMOX1 and M2 macrophage phenotypes in LGG based on cell markersCD163CD200R1CLEC10A0.161CXCR2CD209CLEC7AFCER1AIL1R2IL4RMRC1CD86HLA-DRAHLA-DPA1HLA-DQA1CCR2SLAMF1MSR1TLR1NOS2TNFIL12AVEGFA

Paper: PMC8631111
